Paper: PMC7907230
Source: Rummagene, which extracts columns of genes from supplementary tables. Genes are given as human symbols even where the study used another organism, and not in the table's order.

Column: main.nxml--DMR-related_genes; main.nxml--Gene_ID
Caption: candidate DMR-related genes with greatest hyper-methylation differences were IGHG1, IGHM, IGHG3, RNF213, and GSE1 (**Table 2**)  Top 5 common DMR-related genes with greatest mean hyper- and hypo-methylation differences in the CS patientsENSG00000211896ENSG00000211899ENSG00000211897ENSG00000173821ENSG00000131149ENSG00000184985ENSG00000130635ENSG00000182771ENSG00000138835ENSG00000185008
Genes (7): COL5A1, GRID1, GSE1, RGS3, RNF213, ROBO2, SORCS2

Column: mmc1.xlsx-Hyper-DMR-related_gene-Gene_Symbol
Caption: of the methylation difference between hemivertebra body and normal spinal process in each group (**Table S1**)  Table S1. Recurrent DMR-related genes ranked by the arithmetic mean value of the methylation difference in each group
Genes (442): ABCA3, ABCA4, ABCC1, ABLIM2, ABTB2, ACSL6, ACTN1, ACTN4, ADAMTS14, ADAMTS17, ADAMTS2, ADARB2, ADCK1, ADCY5, ADCY7, ADCYAP1R1, ADNP2, AFAP1L1, AGBL4, AK8, ANKRD11, ANO1, AOAH, AP2A2, APBA2, ARAP1, ARAP3, ARHGAP22, ARHGEF7, ARID1B, ASIC2, ATF7, ATP10A, ATP2B2, AUTS2, BANP, BCL11B, BDKRB2, BICD1, BRD9, BTBD2, C16orf95, C19orf12, C8orf34, CACNA1A, CACNA1B, CACNA1C, CACNA2D2, CACNA2D4, CALN1, CAMK1D, CAMK2B, CAMTA1, CAND2, CAPN3, CARS1, CATSPER1, CBFA2T3, CCDC12, CCDC149, CCDC85C, CCDC88C, CCDC92, CCSER1, CDH22, CDH23, CDH4, CEACAM8, CEP164, CHAT, CHLSN, CHST11, CHST15, CHST8, CLIP2, CLK3, CMIP, CNGB1, COL13A1, COL22A1, COL23A1, COL26A1, COL27A1, COL4A2, COL5A1, COL7A1, CORO2B, CPAMD8, CPNE5, CPT1A, CRACR2A, CRHR2, CRMP1, CRTC1, CRYL1, CTIF, CTNS, CUX1, CUX2, CYFIP2, CYTH3, DAAM2, DAB2IP, DAZAP1, DDB1, DENND3, DGAT2, DHX37, DIP2C, DLG5, DLGAP2, DLGAP4, DLK1, DMBT1, DNAH5, DNM2, DOCK1, DOCK3, DOCK8, DPF3, DPP6, DSCAML1, DUOX2, DYM, EFNA5, EHMT1, EIF2B5, ELAC2, ELAVL1, EML5, ENTREP2, EPB41L1, EPHB1, ERCC1, ERICH6B, ESRRB, EVL, FABP6, FAM167A, FAM174B, FANCC, FAT3, FBN3, FHOD3, FIP1L1, FLT1, FPGS, FRMD1, FUBP3, GABRG3, GALNT10, GALNT17, GALNT9, GAS7, GATA4, GDPD5, GLIS2, GLT1D1, GOLGA8M, GPAT4, GPER1, GPR107, GRID1, GRIK3, GRK5, GSE1, GTF2IRD1, HBG2, HECW1, HK1, HMCN2, HOXC4, HPSE2, HRH1, HSF1, HSPA12A, HVCN1, HYDIN, IGDCC3, IL16, IL34, IQCJ-SCHIP1, ITGA11, ITGA9, ITPK1, ITPR1, JAKMIP1, JAKMIP3, JAZF1, KALRN, KANK1, KAZN, KCNAB2, KCNIP1, KCNK18, KCNQ1, KCNQ3, KDM4B, KDM8, KHDRBS2, KLC1, KRT8, KSR1, LDLRAD4, LHPP, LILRB1, LILRB4, LINGO1, LRRC61, LTBP2, LTF, MACROD2, MALRD1, MAML3, MAN1C1, MAP3K14, MAP3K9, MAPKAPK3, MARK4, MAST4, MATN2, MAU2, MCF2L, MCF2L2, MDGA1, ME3, MEIS2, MFHAS1, MGAM, MICAL2, MIDEAS, MPRIP, MSI2, MTMR14, MTSS1, MTUS2, MYH11, MYLK, MYO10, MYO1D, MYO5B, MYO9B, MYRIP, NAV2, NCS1, NDRG4, NECTIN1, NEK6, NEURL1, NHSL1, NOS1, NPAS3, NPIPB15, NPR3, NRG2, NSF, NTF3, NTN1, NTRK2, NTRK3, NUP210, NXN, OCA2, OLFM1, OPCML, OSTM1, OXNAD1, P2RY6, P4HA2, PALD1, PALM2AKAP2, PAM16, PAX2, PCDHGA1, PCDHGA2, PCDHGA3, PCDHGA4, PCDHGB1, PDZD2, PEBP4, PEPD, PGAP4, PHACTR3, PHF2, PI4K2A, PIP5K1C, PIPOX, PKNOX2, PLA2G4C, PLA2G4E, PLCG2, PLD3, PLXNA4, POMT1, PREX1, PRKAG2, PRKAR1B, PRKCA, PRKG1, PRPF40B, PRTG, PSMG4, PTPN5, PTPRM, PTPRN2, PTPRS, PTPRT, RAB11FIP4, RAD51B, RAG1, RAI1, RALGDS, RALGPS1, RASA3, RAVER1, RBFOX3, RCN1, RFC2, RFLNA, RGL3, RGS12, RGS3, RHBDL3, RILPL1, RIN2, RIN3, RMI2, RNF213, RNF40, ROBO1, ROBO2, RPH3AL, RPS6KA2, RPTOR, RSPH9, RYR3, SARDH, SCUBE2, SEC14L1, SEMA4B, SEMA4D, SETD1A, SH2B3, SH3BP2, SH3PXD2A, SH3TC2, SHANK2, SHB, SHC3, SHF, SIGLEC6, SIK3, SIPA1, SIPA1L3, SLC23A2, SLC24A3, SLC2A9, SLC35F3, SLC39A11, SLC41A3, SLC43A2, SLC8B1, SLIT1, SLIT3, SMIM35, SND1, SNX29, SNX30, SORCS2, SPAG5, SPINT2, SPNS3, SPOCK1, SPRYD3, SPTB, SRRM4, SSBP2, STK3, STK32B, STK32C, STOX1, STRA8, SUFU, SULF2, SULT2B1, SV2B, SVEP1, SVIL, SYNDIG1, SYNPR, TACC2, TBC1D14, TBCD, TCERG1L, TENM2, TENM4, TFEC, TG, TGFB1, TGM2, THSD1, TJP2, TKFC, TMC5, TMEM132B, TMEM132C, TMEM132D, TMEM266, TMPRSS4, TNFRSF11A, TNK2, TNS3, TOM1L2, TOP3A, TP53I11, TRAF3, TRAPPC9, TSC22D4, TSPAN18, UNC13A, USP20, VAV2, VDR, VGLL4, WDR25, WHRN, WT1, XKR6, XYLB, YBX2, ZAN, ZBTB16, ZC3HAV1, ZHX2, ZMIZ1, ZNF205, ZNF398, ZNF423, ZNF43, ZNF536, ZNF679, ZNF862
